Paper: PMC4973854 (part 1 of 2)
Source: Rummagene, which extracts columns of genes from supplementary tables. Genes are given as human symbols even where the study used another organism, and not in the table's order.

Column: PATH-236-278-s006.xlsx-Supp_Table_S1-Supplementary_Table_S1_-_Genes_upregulated_and_downregulated_by_GPNA
Caption: TableS1 Genes upregulated and downregulated by GPNA  Click here for additional data file
Genes (827): AARS1, ABAT, ABCA10, ABCA2, ABCA7, ABCC3, ABCG1, ABHD4, ABLIM3, ABTB1, ACAD10, ACADVL, ACSL3, ACSS2, ACVR2B, ADAM17, ADAM32, ADAM8, ADAMTS13, ADAMTSL3, ADM2, AFG1L, AGO4, AGR2, AGRN, AIG1, ALDH6A1, ALK, ALOX15, ALPK1, AMIGO2, ANGPTL2, ANKRD18A, ANKRD36, ANKRD36B, ANKRD36C, ANO1, ANTXR1, ANXA4, AP5Z1, APCDD1L, APLP1, APOBEC3B, APOBEC3D, APOBEC3G, APPL2, ARB2A, ARG1, ARHGAP29, ARHGAP4, ARHGEF2, ARHGEF9, ARMC2, ARMCX2, ARSA, ARSD, ASAP3, ASB14, ASNS, ATF4, ATP11A, ATP13A2, ATP5MC2, ATP6AP2, ATP6V1E2, ATP9A, ATXN1, ATXN3, AVL9, BAIAP3, BBC3, BBOF1, BBS2, BBS9, BCAM, BCAS3, BCL10, BCL11A, BEX2, BHLHE40, BICRA, BICRAL, BKGD, BLTP1, BMF, BMP8B, BOLL, BTBD8, BTBD9, BTN3A3, C1QTNF3, C1RL, C2CD4A, C2orf81, C3AR1, CA5B, CADPS2, CALCOCO1, CAMK2D, CAMK4, CARF, CAT, CBFA2T2, CBS, CBX6, CBX7, CCDC121, CCDC146, CCDC149, CCDC159, CCDC191, CCDC196, CCDC57, CCDC91, CCDC92, CCNG2, CD109, CD160, CD164, CD22, CD46, CD59, CDC25B, CDH15, CDH23, CDK5RAP3, CDKN1A, CDKN2A, CDKN2B, CEBPG, CELF5, CELSR3, CEP44, CFAP126, CFAP69, CFAP70, CFAP91, CHAC1, CHD2, CHD5, CHD9, CHPF, CHRFAM7A, CHRNA1, CIART, CIRSR, CLSTN1, CLSTN3, CMTM1, COL18A1, COL21A1, COL4A5, COXFA4L2, CP, CPEB2, CPED1, CPQ, CPT1A, CREB3L2, CREB3L4, CREBRF, CRELD1, CRIP1, CRYL1, CSGALNACT2, CST3, CSTPP1, CTBS, CTHRC1, CTNNA3, CTSF, CTSO, CYP4A22, CYP4F11, CZIB, DAP, DAPK2, DCTN4, DDIT4, DDX59, DEGS2, DENND1B, DENND3, DENND4A, DENND4B, DISP1, DMAP1, DMGDH, DNAH1, DNAI4, DNAJB9, DNAJC10, DNAJC4, DNAL4, DNASE2, DNTTIP1, DOK4, DOP1B, DPH6, DPY19L2, DRC8, DRC9, DUSP6, DYM, DYNLT3, DYRK1B, EDEM1, EDEM3, EFEMP2, EFHC1, EFR3A, EHD3, EIF2AK3, ELAPOR2, ELFN2, ELMOD2, EML5, EN1, ENO2, ENO3, EPC1, ERAP1, ERLEC1, ERO1B, ETFBKMT, ETV1, EYS, FABP4, FAM114A1, FAM131B, FAM161B, FAM219B, FANK1, FASN, FBRS, FBXW4, FDFT1, FER1L6, FGGY, FHIT, FICD, FKBP9, FMNL1, FN1, FNDC3B, FNIP1, FOXN3, FOXO1, FOXO3, FOXP1, FRA10AC1, FRK, FSIP1, FST, FTH1, GAA, GAB1, GBA2, GCC2, GFPT1, GLDN, GLI3, GLMP, GLRX, GOLGA3, GOLGA8A, GOLPH3L, GPC4, GPR153, GPR155, GPRASP1, GPRASP2, GPRASP3, GRAMD2B, GRIK2, GRN, GSDME, GSN, GSTK1, GSTM4, GSTZ1, GTF2IRD2, H1-6, HBP1, HERPUD1, HESX1, HEXD, HGSNAT, HINT3, HIPK2, HIVEP2, HIVEP3, HLA-E, HLCS, HMBOX1, HMCN2, HMGCL, HMOX1, HPGD, HPS1, HSD17B14, HSD17B2, HSPA5, HSPA6, HSPG2, IDH1, IFI27L1, IFI35, IFITM10, IFT140, IFT172, IGIP, IL20RB, IMPACT, IMPG1, INO80C, INPP5D, INSIG1, IQSEC2, IRAK2, IRF2BP2, IRF2BPL, ISG20, ITFG1, ITGA2B, ITGA7, ITGB3, ITPRIPL2, JAK3, JDP2, JMJD1C, JMJD7-PLA2G4B, JMY, JRKL, KAT6B, KCNK13, KCNN4, KCTD18, KDM3A, KDM4A, KDM4C, KHNYN, KIAA0825, KIDINS220, KIF5C, KISS1, KLC4, KLF12, KLF4, KLF6, KLF7, KLHDC1, KLHL24, KLHL27, KMT5B, KRIT1, KRT222, L3MBTL1, LAMA5, LAMB2, LDLR, LHPP, LIPG, LMBRD2, LMTK3, LONRF1, LPIN1, LPP, LRMDA, LRP1, LRP10, LRRC31, LRRC37B, LRRC8A, LRTOMT, LTBP2, LTBP4, LURAP1L, LZTFL1, MAB21L1, MACROD2, MAFF, MAGED1, MAGED4B, MAGI1, MALL, MAML3, MANBA, MANSC1, MAP4K3, MAPRE3, MAPT, MARCHF5, MARF1, MCF2L, MCMDC2, MDH1B, MED14, MED23, MEF2A, MEGF8, METTL25B, MFAP3L, MIA3, MILR1, MINDY1, MIPOL1, MKX, MMP1, MMRN2, MMUT, MN1, MOSPD2, MSANTD1, MSMO1, MSRA, MT2A, MTHFD2, MVD, MX2, MXI1, MYL4, MYO15B, MYO18A, MYO1D, MZF1, N4BP2, N4BP2L2, NAAA, NAALADL2, NAIP, NBEA, NBR1, NCOA3, NCSTN, NDFIP1, NEBL, NEK11, NEK9, NET1, NEU1, NEU2, NFATC2, NFE2L3, NFKBIZ, NGF, NIPAL2, NIPBL, NIPSNAP3A, NLGN2, NMNAT1, NNT, NOP53, NOS3, NPAS2, NPDC1, NPR2, NR1D2, NR2C2, NRP1, NT5E, NUPR1, NUTM2D, OLFML2A, OMA1, OR13G1, OR2L13, OS9, OSBPL10, OSBPL1A, OSBPL9, OSCAR, OSCP1, OSMR, P2RX4, P4HA3, P4HB, PABIR3, PACRG, PAN2, PAPOLB, PAPSS1, PAQR6, PARP4, PBLD, PBX1, PBXIP1, PCBD1, PCDH12, PCDHB9, PCDHGA5, PCDHGB4, PCDHGB7, PCED1A, PCED1B, PCK2, PCSK1N, PCSK4, PDK4, PEX11A, PGGHG, PGM2L1, PGM3, PHGDH, PIAS3, PIBF1, PIK3CB, PJA2, PKD1, PKIA, PKIB, PLA2G7, PLAUR, PLB1, PLCB2, PLCD1, PLCH2, PLD1, PLD3, PLEKHH1, PLIN4, PLPP5, PLXNA3, PLXNA4, PLXNB3, PNMA1, PNRC1, PODNL1, PPARA, PPP1CB, PRKG1, PRR14, PRR15, PRSS23, PSAT1, PTP4A1, PTPN12, PTPN18, PTPN6, PTPRK, PTPRM, PTPRN2, PUS10, PXK, RAB40A, RAB43, RAD9A, RAI14, RASD1, RBCK1, RBL2, RCOR3, RDH10, REEP1, RELA, REPS2, RETSAT, RGPD3, RHBDD1, RHOF, RICTOR, RIN3, RINL, RIPK1, RNF10, RNF103, RNF170, RNF180, RNF38, RNPEPL1, ROS1, RPAP2, RPE65, RSF1, RSPH3, RSRP1, RUFY2, RWDD2A, SAXO5, SC5D, SCARB2, SCD, SCN3A, SCNN1B, SCNN1G, SCRN2, SCRN3, SDCCAG8, SDHC, SEC24D, SEC31B, SEL1L, SELENOM, SELENON, SEMA3D, SEMA4G, SENP6, SERINC1, SESN2, SESTD1, SEZ6L2, SF3A2, SGSM1, SH2D1A, SH3PXD2A, SHFL, SHISA3, SHISA4, SIAE, SIRT5, SKIL, SLC12A5, SLC12A6, SLC16A13, SLC16A5, SLC16A9, SLC1A4, SLC1A5, SLC20A1, SLC22A23, SLC22A31, SLC23A1, SLC23A3, SLC24A1, SLC25A36, SLC26A5, SLC27A1, SLC2A12, SLC38A1, SLC3A1, SLC3A2, SLC4A3, SLC7A1, SLC7A11, SLC7A8, SLC9A7, SLC9A8, SLC9A9, SLU7, SMIM14, SMPDL3A, SMYD3, SNRK, SNX13, SNX30, SOCS2, SOCS7, SOD3, SORL1, SOX9, SP100, SPAG17, SPAG4, SPDYA, SPEF1, SPG11, SPRED2, SPTB, SPTLC2, SQLE, SRD5A3, SREBF1, SRPK3, SSBP2, SSC5D, SSR1, ST6GAL2, ST6GALNAC2, STARD4, STC2, STEAP2, STING1, STK11IP, STK32A, STON1, STX7, SYNE2, SYTL1, TACR2, TANK, TAP1, TAS2R14, TBC1D5, TBC1D8B, TBCK, TCEA3, TCF4, TCF7L2, TCN1, TCP11L2, TCTN1, TECPR1, TEF, TENM4, TENT2, TEP1, TFF2, THADA, THBS3, THRSP, THSD4, TIGD6, TIMP2, TK2, TLDC2, TM7SF2, TMC7, TMCO4, TMED10, TMEM131, TMEM132A, TMEM134, TMEM135, TMEM154, TMEM217, TMEM231, TMEM252, TMEM254, TMEM260, TMEM39A, TMEM41B, TMEM45A, TMEM86B, TMPRSS3, TNFRSF1A, TNFSF13, TNFSF4, TNNC2, TNS2, TPBG, TPM2, TPM4, TPO, TPPP, TPRG1L, TRABD2B, TRIB1, TRIB3, TRIM2, TRIOBP, TRIQK, TSC22D1, TSPOAP1, TSPYL2, TTC17, TTC31, TTC39B, TTLL1, TUBE1, TUG1, TUT4, TXLNB, TXN2, TXNRD3, UBALD2, UBE2QL1, ULBP1, ULK1, USO1, VEGFB, VPS28, VSIG10L, VSIG8, VSTM5, WBP2, WDFY1, WDR45, WDTC1, WFDC12, WFDC3, WIPI1, XBP1, XPOT, XRN1, YARS1, YPEL1, YPEL5, ZBED6, ZBTB20, ZBTB7C, ZC3H6, ZCCHC7, ZCWPW1, ZDBF2, ZFP62, ZG16B, ZKSCAN3, ZNF16, ZNF160, ZNF248, ZNF33A, ZNF33B, ZNF362, ZNF396, ZNF397, ZNF419, ZNF44, ZNF449, ZNF487, ZNF503, ZNF517, ZNF518A, ZNF519, ZNF521, ZNF524, ZNF525, ZNF550, ZNF596, ZNF608, ZNF613, ZNF615, ZNF619, ZNF654, ZNF674, ZNF677, ZNF699, ZNF708, ZNF827, ZNF83, ZNF844, ZNF852, ZNF862, ZNF91, ZP3, ZSCAN30, ZSWIM8, ZYX

Column: PATH-236-278-s006.xlsx-Supp_Table_S1-Unnamed_6
Caption: TableS1 Genes upregulated and downregulated by GPNA  Click here for additional data file
Genes (954): ABCE1, ABCF1, ABHD10, ABL2, ACIN1, ACTB, ACTL10, ACTR1A, ACY1, ADAM23, ADAMTS1, ADGRA3, ADK, ADPGK, AFAP1, AGFG1, AHCTF1, AHI1, AHSA1, AIRIM, AJUBA, ALCAM, ALDH1B1, ALYREF, ANAPC1, ANAPC4, ANAPC7, ANKRD13A, ANXA1, AP1S3, APBB1, APOO, ARL5A, ARMC6, ARPC5L, ARPP19, ARRB1, ASL, ASRGL1, ATAD2, ATAD3A, ATAD3B, ATAD5, ATG4A, ATP1B3, ATP5F1B, ATP5MK, ATP6V0A2, ATP6V1C1, ATP8A2, ATXN1L, AURKAIP1, AWAT2, B3GALNT2, BAG2, BAG5, BASP1, BAZ1B, BCAS2, BCCIP, BCLAF1, BCS1L, BICD2, BLCAP, BLMH, BLTP3B, BMP2K, BMS1, BOK, BOLA3, BOP1, BORCS8, BRAT1, BRI3BP, BRIX1, BRPF1, BYSL, C10orf143, C12orf43, C12orf75, C16orf95, C1QBP, C9orf78, CACYBP, CAMK2G, CAPZB, CAV1, CBFB, CBX3, CCBE1, CCDC107, CCDC12, CCDC137, CCDC69, CCDC73, CCDC85C, CCDC9B, CCNH, CCNQ, CCT2, CCT3, CCT4, CCT5, CCT6A, CCT7, CCT8, CDC20, CDC25A, CDC34, CDC37, CDC42SE1, CDC45, CDC6, CDC7, CDCA5, CDCA7, CDCA7L, CDK12, CDK2, CDK2AP1, CDK4, CDK5RAP1, CDK6, CDK8, CEBPZ, CELF1, CENATAC, CENPN, CENPO, CENPU, CEP78, CFAP58, CHAC2, CHAF1A, CHAF1B, CHD1, CHD4, CHMP1A, CHORDC1, CIP2A, CLPTM1L, CLSPN, CLTB, CMSS1, CNBP, CNN3, CNOT7, COL5A2, COL9A3, CORO1C, COTL1, COX5A, CPA4, CPM, CPSF2, CPSF4, CPSF6, CRABP2, CRY1, CSTF2, CTNNAL1, CTPS1, CTSC, CTU2, CUZD1, CWC27, CXCL6, CYC1, DAP3, DAPK3, DAZAP1, DBF4B, DCAF13, DCUN1D5, DDAH1, DDIAS, DDN, DDX1, DDX10, DDX18, DDX19A, DDX21, DDX23, DDX27, DDX31, DDX46, DDX49, DDX52, DDX54, DDX55, DDX56, DECR2, DENR, DESI1, DGAT2, DHCR24, DHH, DHX15, DHX16, DHX30, DHX34, DHX37, DKC1, DLAT, DNA2, DNAJA1, DNAJA3, DNAJB1, DNAJC11, DNAJC17, DNAJC2, DNMT1, DNTTIP2, DONSON, DPH2, DRG1, DSCC1, DUS1L, DUSP14, DYNC1H1, EBNA1BP2, ECE2, EEF1A2, EFNA4, EFTUD2, EHD1, EI24, EID2, EIF2A, EIF2B3, EIF2B4, EIF2B5, EIF3B, EIF4G1, EIF4H, EIF5A, ELAVL1, ELL2, ELOA, EMC8, ENTR1, EOMES, ERGIC1, ESCO2, ESM1, ETF1, ETS2, EWSR1, EXO1, EXOSC2, EXOSC3, EXOSC4, F3, FAM111B, FAM20C, FAM217A, FAM222A, FANCA, FANCI, FANCM, FARSA, FARSB, FASTKD3, FASTKD4, FASTKD5, FBXO22, FEN1, FH, FIGN, FIGNL1, FIP1L1, FKBP4, FKBP5, FLVCR1, FNDC5, FOXRED1, FSD2, FSTL3, FTSJ3, FUBP1, GADD45GIP1, GALM, GALNT18, GALNT9, GART, GEMIN4, GEMIN5, GID8, GINS2, GINS3, GINS4, GIPC1, GLA, GLIPR1, GLRX3, GMPS, GNAL, GNG11, GNL2, GNL3, GNL3L, GORASP2, GOT2, GPATCH4, GPN2, GPN3, GPR157, GPR68, GPRC5B, GPS1, GRAMD1B, GREM1, GRIK1, GRK5, GRPEL1, GRWD1, GSPT1, GTF2A2, GTF2F1, GTF3C1, GTF3C2, GTF3C4, GTF3C5, GTPBP10, GTPBP3, GTPBP4, H2BC12, H3C13, H4C1, H4C16, HACD3, HAO1, HAT1, HAUS2, HBEGF, HDAC2, HDGF, HDGFL3, HEATR1, HEATR3, HELLS, HINT1, HMCES, HMOX2, HNF1A, HNRNPAB, HNRNPC, HNRNPF, HNRNPH1, HNRNPM, HNRNPU, HPSE, HRAS, HS3ST1, HSP90AB1, HSPA4, HSPA8, HSPA9, HSPBP1, HSPD1, HSPH1, HTATSF1, IDH2, IDH3A, IDH3B, IGFBP6, IL18, IL27RA, IL7R, ILF2, ILF3, ILRUN, IMP4, IPO9, ISCA1, ISG20L2, ISOC1, ITGB3BP, ITPA, IWS1, JADE2, JMJD6, KARS1, KCNF1, KCNMB3, KCTD20, KDM2B, KHK, KIAA1586, KIAA1755, KIF3C, KIFBP, KIFC3, KITLG, KLHL18, KNOP1, KNTC1, KPNA4, KPNB1, KRI1, LAMC1, LAPTM4B, LARS2, LDHB, LETM1, LIG4, LIN54, LLPH, LMO2, LPCAT1, LPXN, LRFN1, LRRC42, LRRC47, LRWD1, LSG1, LSM3, LTB, LTV1, LYAR, MAGOH, MAK16, MALRD1, MALT1, MAP3K14, MAP6D1, MAPKAPK2, MAST1, MATN2, MBD2, MBOAT7, MCAM, MCM10, MCM2, MCM3, MCM5, MCM8, MCRS1, MDN1, ME2, MED22, MED30, METTL13, METTL17, METTL21A, METTL3, METTL8, MEX3A, MFN2, MIS18A, MKKS, MLANA, MLLT11, MNX1, MOK, MON1A, MPDU1, MPHOSPH6, MPST, MPV17L, MRM1, MRM2, MRM3, MRPL11, MRPL18, MRPL19, MRPL2, MRPL3, MRPL32, MRPL37, MRPL42, MRPL47, MRPL58, MRPS12, MRPS23, MRPS24, MRPS5, MRPS6, MRTO4, MSH2, MSX1, MTDH, MTERF3, MTF2, MTFP1, MTRFR, MYBBP1A, MYBL1, MYCBP, MYEOV, MYO1B, NAA15, NAA25, NAA50, NAB2, NACC1, NANOS3, NANS, NASP, NAT1, NAT10, NDUFC1, NDUFS6, NEIL3, NETO2, NFKBIE, NIFK, NINJ1, NIP7, NKIRAS1, NLE1, NME1, NMU, NOC2L, NOC3L, NOC4L, NOL10, NOL6, NOL9, NOLC1, NOMO3, NOP14, NOP16, NOP2, NOP56, NOP58, NOP9, NOPCHAP1, NPLOC4, NPM1, NR4A1, NRARP, NRIP1, NRK, NSFL1C, NSUN2, NSUN5, NTMT1, NUDC, NUDCD1, NUP153, NUP155, NUP88, NUP93, NUTM2G, NVL, OAT, OLA1, OR2W3, ORC1, OVGP1, OXTR, PA2G4, PACSIN3, PAICS, PAK1IP1, PANK2, PARD3, PASK, PAX8, PCGF6, PCLAF, PCNA, PDCD11, PDCD5, PDE8A, PEBP1, PGAM5, PGAP6, PGF, PHB1, PHF13, PHF5A, PINK1, PIP5K1A, PITX1, PLA2G4A, PLAAT3, PLAT, PLEKHJ1, PLOD2, PLPPR4, PM20D2, PMPCA, PNN, PNO1, POGK, POLA2, POLE3, POLQ, POLR1B, POLR1E, POLR1F, POLR1G, POLR2H, POLRMT, POMP, POP1, PPA1, PPAT, PPEF1, PPHLN1, PPIA, PPID, PPIF, PPIL4, PPM1G, PPME1, PPP1R3G, PPP1R8, PPP5C, PPRC1, PRAME, PRDM15, PRDX6, PRELID1, PRELID3A, PRIM2, PRKD3, PRMT5, PRMT7, PRP4K, PRPF4, PRPF40A, PRPS1, PRTFDC1, PSMA3, PSMA4, PSMA5, PSMB1, PSMB7, PSMC2, PSMC3, PSMC4, PSMD11, PSMD12, PSMD14, PSMD3, PSME3, PSMG1, PTBP1, PTCD3, PTCHD4, PTDSS1, PTGES2, PTPN11, PUF60, PUM3, PUS1, PUSL1, PVR, PWP2, RAB29, RAB35, RAD18, RAD23B, RAD51, RAD51D, RALBP1, RAN, RANBP1, RANBP6, RANGAP1, RAP2C, RARS1, RBM17, RBM19, RBM24, RBM28, RBM3, RCC1, RCC1L, RDX, REPS1, REXO4, RFC2, RFC5, RFK, RFLNB, RFWD3, RGS16, RHOBTB3, RHPN2, RIDA, RIOK1, RMND5A, RNASEH1, RNASEH2C, RNF145, RNF34, RP9, RPF1, RPF2, RPL22L1, RPL24, RPL36A, RPL7L1, RPP25, RPS26, RPS6KB2, RPUSD1, RRM1, RRM2, RRP1, RRP12, RRP15, RRP1B, RRP7A, RRP9, RRS1, RSL1D1, RUSC1, RUVBL2, RXFP1, SAAL1, SAC3D1, SACS, SART3, SBNO1, SCG5, SCML1, SCOC, SDAD1, SDHB, SEPHS1, SERBP1, SET, SF3B2, SFN, SGK1, SH2D2A, SHB, SHISA2, SHQ1, SIX2, SKA3, SLC19A1, SLC22A1, SLC25A10, SLC25A17, SLC25A19, SLC25A22, SLC25A32, SLC25A5, SLC36A3, SLC39A8, SLC4A1AP, SLC5A6, SLC61A1, SLC7A6, SLF1, SLIRP, SMARCA5, SMG8, SMIM11, SMIM13, SMIM30, SMPD2, SMS, SMYD2, SNRNP25, SNRNP70, SNRPB, SNRPC, SNRPD3, SNRPF, SNX10, SNX5, SOAT1, SOCS4, SOWAHC, SPATA24, SPINDOC, SPR, SRGN, SRPK1, SRRT, SRSF10, SRSF3, SRSF7, SRSF9, SSBP1, ST13, STIP1, STK26, STKLD1, STRAP, SUCLA2, SUCLG1, SUPV3L1, SURF2, SURF6, SUV39H2, SYNCRIP, TAF5, TARDBP, TAS2R50, TASOR2, TBL3, TCERG1, TCOF1, TCP1, TCTA, TEAD2, TEAD4, TENT4B, TFAM, TFAP4, TFPI2, TFRC, THOC1, TIGAR, TIGD5, TIMCC, TIMM10, TIMM13, TIMM17A, TIMM21, TIMM44, TIMM50, TIPIN, TK1, TMEM138, TMEM147, TMEM171, TMEM177, TMEM186, TMEM190, TMEM200B, TMEM33, TMEM38A, TMEM38B, TNFRSF10A, TNFRSF1B, TOE1, TOMM40, TOPBP1, TOR2A, TP53BP2, TPMT, TRAF3, TRAP1, TRAPPC4, TRHDE, TRIAP1, TRIM28, TRIM58, TRIP10, TRMT1, TRMT10C, TRMT11, TRMT6, TRMT61A, TRMU, TRNP1, TRPM2, TSLIG1, TSN, TSPAN33, TSR1, TSR2, TSSC4, TTC27, TTC39C, TTLL12, TUBA1B, TUBA4A, TUBB, TUBB2A, TUBB4B, TUBB6, TUBD1, TUBG1, TUFM, TXLNG, TXNL1, TYSND1, U2AF2, U2SURP, UBA2, UBA3, UBAP2L, UBASH3B, UBE2F, UBE2J2, UBE2L3, UBE2T, UBQLN4, UCHL5, UFD1, UHRF1, UMPS, UNG, UPF2, UQCR11, URB2, USB1, USP10, USP24, USP31, USP38, USP39, USP5, USP7, UTP11, UTP15, UTP20, UTP4, VCP, VDAC2, VDAC3, VKORC1L1, VSIR, WBP11, WDCP, WDR12, WDR18, WDR20, WDR3, WDR33, WDR4, WDR43, WDR5, WDR74, WDR77, WSB2, XPO1, XPO5, XPO6, XRCC2, XRN2, YBX1, YEATS4, YWHAG, ZBED4, ZBTB17, ZBTB2, ZBTB42, ZBTB7B, ZC3H14, ZC3H15, ZDHHC18, ZFR, ZMPSTE24, ZMYND19, ZNF121, ZNF143, ZNF385A, ZNF48, ZNF714, ZNF778, ZNG1B, ZNHIT2, ZPR1
